Paper: PMC5663855
Gene lists read by software from the paper's tables and supplementary files (Rummagene). Names were converted to human gene symbols, whatever the organism studied; row order is not kept.

Column: 41598_2017_Article_14650.nxml--gene
Caption: as significantly affected by age in the mixed sex tendon study by Peffers et al.**5**  log2 fold change of transcripts identified as significantly (q < 0.05) DE in tendon by Peffers et al.55 in this studyANO1EMCNLRRC15MXRA5PIEZO2SLC50A1DOCK5MCTP2PRDM8SATBUCHL1RSP01SLC6A15CPECRABP2SDC1
Genes (14): EMCN, MCTP2, CRABP2, PRDM8, LRRC15, SDC1, UCHL1, DOCK5, CPE, PIEZO2, ANO1, MXRA5, SLC6A15, SLC50A1
